Paper: PMC13645534
Gene lists read by software from the paper's tables and supplementary files (Rummagene). Names were converted to human gene symbols, whatever the organism studied; row order is not kept.

Column: v1.xml-Table_1-Gene
Genes (8): BAX, BCL2, CASP3, CASP9, CAT, GAPDH, SOD1, TCEAL1
